Paper: PMC9253038
Gene lists read by software from the paper's tables and supplementary files (Rummagene). Names were converted to human gene symbols, whatever the organism studied; row order is not kept.

Column: 41467_2022_31594_MOESM4_ESM.xlsx-Figure_9d-Figure_9d; 41467_2022_31594_MOESM4_ESM.xlsx-Figure_9e-Figure_9e
Genes (9): CLASP1, ITGB4, INF2, CAPZB, DMD, MPDZ, FERMT2, ITGA6, NUMA1
